Gene lists read by software from the paper's tables and supplementary files (Rummagene). Names were converted to human gene symbols, whatever the organism studied; row order is not kept.

Genes (495): ABCF1, ACADM, ACADVL, ACOT7, ACTB, ACTL6A, ACTN1, ACTR3, ACYP1, ADRM1, AGFG1, AGK, AIF1, AK2, ALYREF, ANAPC11, ANKRD10, ANKRD28, ANP32A, ANP32E, ARHGAP10, ARL3, ARPC5L, ASF1B, ATAD2, ATAD5, ATP5MC1, ATP5MC3, ATP5PF, ATP8B4, BACC1, BANF1, BATF3, BCAT1, BCL2L12, BCL3, BIRC3, BIRC5, BMI1, BOLA3, BRCA1, BRCA2, BUB1, BUB3, BZW1, C12orf75, CACYBP, CALR, CAMK2D, CASP3, CAVIN3, CBX3, CBX5, CCDC28B, CCDC50, CCNA2, CCNB1, CCNB2, CCND2, CCND3, CCR7, CCT2, CCT4, CCT5, CCT6A, CCT7, CD27, CD38, CD40LG, CD82, CDC20, CDC45, CDC6, CDCA2, CDCA5, CDCA7, CDCA8, CDK1, CDK2AP1, CDK4, CDK6, CDKN3, CDT1, CENPE, CENPF, CENPH, CENPK, CENPN, CENPU, CENPW, CEP15, CEP55, CFLAR, CHCHD2, CHD4, CHD7, CHEK1, CKS1B, CKS2, CLSPN, CMTM7, CNOT9, COMMD3, COX17, COX5B, COX6A1, COX8A, CPSF6, CSNK2B, CTSH, CYC1, CYCS, CYP1B1, DAZAP1, DBI, DCTPP1, DDX39A, DEK, DHFR, DHX9, DLD, DLGAP5, DNAJA1, DNAJC9, DNMT1, DPM2, DTL, DTYMK, DUSP2, DUSP4, DUT, E2F1, EIF3I, EIF4G1, EIF4G2, EIF5A, ELAPOR1, ELAVL1, ELMO1, ELOC, ENO1, ENY2, ERH, ETFA, EXOSC8, EZH2, FABP5, FAH, FAM107B, FAM3C, FANCI, FARSA, FDPS, FDX1, FEN1, FGFR1, FLOT1, FTH1, FUS, GAPDH, GINS2, GLA, GMNN, GNA15, GNB1, GNG4, GNG5, GOLIM4, GPX4, GRAMD1B, GRB2, GRK3, GRSF1, GSTP1, GTF2I, GTF3A, GTSE1, GZMB, H1-5, H2AC11, H2AC12, H2AC16, H2AX, H2AZ1, H2AZ2, H3C2, H3C3, H3C8, H4C3, HAVCR2, HDAC7, HDGF, HELLS, HMGB1, HMGB2, HMGB3, HMGN1, HMGN2, HMMR, HMSD, HNRNPA2B1, HNRNPA3, HNRNPAB, HNRNPC, HNRNPD, HNRNPH1, HNRNPK, HNRNPL, HNRNPM, HNRNPR, HNRNPU, HPGD, HSP90AA1, HSP90AB1, HSPA4, HSPA8, HSPB1, HSPD1, HTRA2, IARS1, IER3, IFNG, IL12RB2, IL2RA, ILF2, IMPDH2, ISOC2, ITGAE, ITM2A, ITPR1, KHDRBS1, KIF22, KIF2C, KIF5B, KIFC1, KPNA2, KPNB1, LBR, LCP1, LDHA, LMNB1, LRRN3, LSM3, LSM4, LSM5, LYST, MACROH2A1, MAD2L1, MAGOHB, MANF, MCM2, MCM3, MCM4, MCM5, MCM6, MCM7, MIF, MKI67, MPDU1, MPP1, MRPL12, MRPL18, MRPL51, MT-ATP6, MT-CO2, MT-CO3, MT-CYB, MT-ND1, MT-ND2, MT-ND4, MT-ND5, MT-ND6, MT1E, MT2A, MTF2, MTHFD2, MTSS1, MYB, MYBL2, MYCBP, MYL6B, NAP1L1, NASP, NCAPD2, NCAPD3, NCAPG, NDC80, NDFIP2, NDUFAB1, NDUFAF8, NDUFB3, NDUFS5, NDUFS6, NDUFS8, NDUFV2, NFE2L3, NFKB2, NFKBIA, NHP2, NINJ1, NME1, NOLC1, NUCB2, NUCKS1, NUCLEOLIN, NUDC, NUDT1, NUSAP1, NUTF2, NXT1, ORC6, P2RX5, PA2G4, PARK7, PCLAF, PCNA, PDAP1, PDE7B, PFDN6, PFN1, PGD, PGK1, PHB1, PIGX, PKM, PKMYT1, PLSCR1, PMAIP1, POLD2, POLR1F, POLR2E, POLR2K, POU2AF1, PPA1, PPFIBP1, PPIF, PPIH, PRDX1, PRDX2, PRDX3, PRMT1, PRPF6, PRRC2A, PSAT1, PSMA1, PSMA2, PSMA3, PSMA4, PSMA5, PSMA6, PSMA7, PSMB1, PSMB2, PSMB3, PSMB5, PSMB6, PSMC1, PSMC3, PSMD1, PSMD11, PSMD14, PSMD2, PSMD3, PSMD7, PSME2, PTBP1, PTMA, PTP4A2, PTPN7, PTTG1, RAC1, RAD21, RAD23A, RAN, RANBP1, RBM17, RBM8A, RCC2, RDX, RFC4, RHOC, RILPL2, RMI2, RNPS1, RPA3, RPS26, RRM1, RRM2, RUVBL2, SAE1, SCCPDH, SDF2L1, SEC13, SECTM1, SEPHS2, SEPTIN11, SERBP1, SET, SF3B2, SF3B4, SFPQ, SH2D2A, SHCBP1, SHMT2, SINHCAF, SLC1A5, SLC27A2, SLC3A2, SLC7A5, SMAP2, SMARCA2, SMARCB1, SMC1A, SMC2, SMC4, SMS, SNRNP25, SNRNP70, SNRPA, SNRPA1, SNRPB, SNRPC, SNRPD1, SNRPE, SNRPG, SNX10, SOX4, SPTBN1, SQLE, SQOR, SRM, SRP9, SRPK1, SRSF10, SRSF2, SRSF3, SRSF7, SSBP2, SSRP1, STAP1, STIP1, STK26, STMN1, SUPT16H, SYNCRIP, TALDO1, TCERG1, TEX30, TFRC, TIFA, TK1, TMEM106C, TMPO, TMSB10, TNFAIP8, TNFRSF4, TOMM6, TOP1, TOP2A, TPI1, TPM3, TPRG1, TPX2, TRA2B, TRAF1, TRAF4, TRIM28, TSPAN5, TTF2, TUBA1B, TUBB, TUBB4B, TXN, TXNDC17, TYMS, UBE2C, UBE2G1, UBE2I, UBE2L3, UBE2S, UBE2T, UHRF1, UQCC2, UQCRQ, VCP, VDAC1, VDR, WARS1, XRCC5, XRCC6, YBX1, ZEB1, ZNF706, ZNRF1, ZWINT
Column: 12967_2026_7701_MOESM4_ESM.xlsx-DEG_Overlap_list-x

Genes (2057): A1BG, ABCE1, ABCF1, ABCG1, ABHD14B, ABHD17A, ABI1, ABTB1, ACAA2, ACADM, ACADVL, ACAP1, ACAP2, ACAT1, ACAT2, ACD, ACOT7, ACP1, ACSL4, ACTB, ACTL6A, ACTN1, ACTN4, ACTR3, ACYP1, ACYP2, ADA2, ADAM8, ADD3, ADHFE1, ADISSP, ADK, ADRM1, ADSL, ADTRP, AGFG1, AGK, AGTRAP, AHCY, AHI1, AHNAK, AHSA1, AIF1, AIFM1, AIMP2, AK2, AK4, AK6, AKAP13, AKAP9, AKIRIN2, AKNA, AKTIP, ALDOA, ALKBH7, ALOX5AP, ALYREF, ANAPC11, ANKRD10, ANKRD12, ANKRD28, ANKRD44, ANP32A, ANP32B, ANP32E, ANXA1, ANXA11, ANXA2R, ANXA4, ANXA6, ANXA7, AP1G2, AP3S1, APBB1IP, APH1A, APOBEC3C, APOBEC3G, APOBEC3H, APP, AQP3, ARF5, ARHGAP10, ARHGAP15, ARHGAP25, ARHGAP4, ARHGAP45, ARHGAP9, ARHGDIB, ARHGEF1, ARHGEF3, ARID5A, ARID5B, ARL2BP, ARL3, ARL4C, ARL5A, ARL6IP1, ARL6IP5, ARLN, ARPC3, ARPC5, ARPC5L, ARRB2, ARRDC2, ARRDC3, ARSA, ASAH1, ASF1B, ASXL1, ATAD2, ATAD3A, ATAD5, ATF6B, ATIC, ATM, ATP1B3, ATP2A2, ATP2B4, ATP5F1A, ATP5F1B, ATP5F1E, ATP5MC1, ATP5MC3, ATP5MF, ATP5MJ, ATP5MK, ATP5PB, ATP5PF, ATP6AP1, ATP6AP2, ATP6V0E1, ATP6V1D, ATP6V1F, ATP6V1G1, ATP8B2, ATP8B4, ATRX, AURKA, AURKAIP1, AURKB, B2M, BACC1, BAG1, BAG2, BANF1, BARD1, BATF, BATF3, BAX, BAZ1B, BBC3, BCAT1, BCCIP, BCL11B, BCL2A1, BCL2L12, BCL3, BCL6, BDH1, BID, BIN1, BIN2, BIRC3, BIRC5, BLM, BLOC1S1, BLOC1S4, BMAL2, BMI1, BMS1, BNIP3, BOLA3, BOP1, BRCA1, BRCA2, BRD7, BRI3, BRI3BP, BRIX1, BRK1, BTG1, BTG2, BTN3A2, BTN3A3, BUB1, BUB1B, BUB3, BZW1, BZW2, C11orf21, C11orf58, C11orf68, C12orf75, C16orf54, C18orf32, C1QBP, C1orf162, C9orf40, C9orf78, CACYBP, CALCOCO1, CALCOCO2, CALHM2, CALM1, CALR, CAMK1, CAMK2D, CAMK4, CAND1, CAPG, CAPN12, CAPN2, CAPNS1, CAPRIN1, CARD11, CARD16, CARD8, CARM1, CARS1, CASP1, CASP3, CASP4, CASP6, CASP8, CAST, CAT, CAVIN3, CBX1, CBX3, CBX5, CCAR1, CCDC107, CCDC124, CCDC167, CCDC186, CCDC25, CCDC28A, CCDC28B, CCDC34, CCDC50, CCDC69, CCDC86, CCDC88C, CCL5, CCM2, CCNA2, CCNB1, CCNB2, CCND2, CCND3, CCNDBP1, CCNE1, CCNG2, CCNL1, CCPG1, CCR4, CCR7, CCS, CCSER2, CCT2, CCT3, CCT4, CCT5, CCT6A, CCT7, CCT8, CD109, CD151, CD200R1, CD27, CD300A, CD320, CD37, CD38, CD3D, CD3E, CD3G, CD4, CD40LG, CD44, CD46, CD47, CD48, CD5, CD52, CD53, CD59, CD6, CD63, CD69, CD7, CD70, CD74, CD82, CD84, CD8A, CD8B, CD96, CD99, CDC14A, CDC20, CDC25A, CDC25B, CDC42, CDC42EP3, CDC42SE1, CDC42SE2, CDC45, CDC5L, CDC6, CDCA2, CDCA3, CDCA4, CDCA5, CDCA7, CDCA7L, CDCA8, CDK1, CDK2, CDK2AP1, CDK4, CDK6, CDKN1B, CDKN2A, CDKN2D, CDKN3, CDT1, CEBPB, CENPE, CENPF, CENPH, CENPK, CENPM, CENPN, CENPS, CENPU, CENPV, CENPW, CENPX, CEP128, CEP15, CEP55, CFAP20, CFLAR, CHAC2, CHAF1A, CHAF1B, CHCHD10, CHCHD2, CHD2, CHD4, CHD7, CHEK1, CHKB, CHMP3, CHORDC1, CHST12, CHURC1, CIP2A, CIRBP, CISD1, CITED2, CKLF, CKS1B, CKS2, CLCN3, CLDND1, CLEC2B, CLIC1, CLK1, CLN3, CLSPN, CLSTN1, CLSTN3, CLTC, CLU, CMC2, CMSS1, CMTM3, CMTM7, CNN2, CNOT9, CNPY4, COA4, COA6, COMMD3, COMMD6, COMMD7, COPRS, COPS3, COQ3, CORO1B, CORO1C, CORO7, COTL1, COX17, COX4I1, COX5A, COX5B, COX6A1, COX7A2L, COX8A, CPM, CPSF6, CRBN, CREBRF, CREM, CRLF2, CSE1L, CSK, CSNK2B, CST7, CSTB, CTNNA1, CTNNAL1, CTPS1, CTSA, CTSC, CTSD, CTSH, CTSS, CTSW, CUTA, CXCL10, CXCR3, CXCR6, CYB561D2, CYBA, CYC1, CYCS, CYFIP2, CYP1B1, CYTH1, CYTH4, CYTIP, DARS1, DAZAP1, DAZAP2, DBI, DBP, DCAF13, DCTN3, DCTPP1, DCUN1D5, DDIT4, DDX1, DDX17, DDX18, DDX21, DDX39A, DDX46, DDX5, DDX56, DEF6, DEK, DENND2D, DENND4C, DENR, DERA, DGKI, DGKZ, DGLUCY, DHCR24, DHFR, DHRS7, DHX15, DHX9, DIAPH3, DKC1, DLD, DLGAP5, DNA2, DNAJA1, DNAJB9, DNAJC15, DNAJC4, DNAJC9, DNM1L, DNMT1, DOCK10, DOCK8, DOK2, DONSON, DPEP2, DPM1, DPM2, DPP3, DPP7, DPYD, DRG1, DSCC1, DSN1, DTL, DTYMK, DUSP1, DUSP2, DUSP23, DUSP4, DUT, DYNC1H1, DYNC2I2, E2F1, EAF2, EAPP, EBNA1BP2, EBP, EBPL, ECHDC1, ECI1, ECT2, EED, EEF1B2, EEF1D, EEF1E1, EEIG1, EFHD2, EFTUD2, EGLN3, EHBP1L1, EID1, EIF1, EIF1AX, EIF2AK4, EIF2S1, EIF2S2, EIF3A, EIF3B, EIF3F, EIF3G, EIF3H, EIF3I, EIF3K, EIF4A1, EIF4A2, EIF4A3, EIF4E, EIF4E3, EIF4EBP1, EIF4G1, EIF4G2, EIF4H, EIF5A, EIF5B, EIF6, ELAPOR1, ELAVL1, ELF1, ELL2, ELMO1, ELOC, EMB, EMC6, EML4, EMP3, ENO1, ENTPD1, ENY2, EPB41, EPC1, EPRS1, ERAL1, ERAP1, ERAP2, ERCC5, ERGIC3, ERH, ERI1, ERN1, ERP29, ERVK3-1, ESCO2, ETF1, ETFA, ETHE1, EVI2A, EVI2B, EVI5, EVL, EWSR1, EXO1, EXOSC3, EXOSC4, EXOSC5, EXOSC8, EZH2, EZR, F2R, F5, FABP5, FAH, FAM107B, FAM111B, FAM162A, FAM174C, FAM216A, FAM3C, FAM43A, FANCD2, FANCG, FANCI, FARSA, FARSB, FAS, FASLG, FASTKD4, FAU, FBL, FBRS, FBXO5, FBXW5, FCMR, FDPS, FDX1, FEN1, FGD3, FGFBP2, FGFR1, FH, FIS1, FKBP11, FKBP1A, FKBP3, FKBP4, FKBP5, FKBP8, FLI1, FLOT1, FLOT2, FLT3LG, FNBP1, FOS, FOXM1, FOXP1, FSCN1, FTH1, FTL, FTSJ3, FUBP1, FUS, FXN, FXYD2, FXYD5, FXYD7, FYB1, G3BP1, GABARAP, GABARAPL1, GABARAPL2, GADD45B, GADD45GIP1, GALE, GALK1, GALT, GAPDH, GAR1, GART, GATA3, GBP1, GBP2, GBP5, GCC2, GCSH, GDI2, GDPD5, GGCT, GGH, GIMAP1, GIMAP2, GIMAP4, GIMAP5, GIMAP7, GINS2, GINS4, GLA, GLG1, GLIPR1, GLIPR2, GLMP, GLRX, GLRX2, GLRX3, GMFG, GMNN, GMPR2, GMPS, GNA15, GNB1, GNG4, GNG5, GNL2, GNL3, GNLY, GNPTG, GOLGA7, GOLIM4, GOT2, GPATCH4, GPI, GPN3, GPR155, GPR171, GPR183, GPR65, GPRIN3, GPSM3, GPX4, GRAMD1B, GRAP2, GRB2, GRK3, GRN, GRPEL1, GRSF1, GSPT1, GSS, GSTK1, GSTO1, GSTP1, GTF2A2, GTF2I, GTF3A, GTPBP4, GTSE1, GYPC, GZMA, GZMB, GZMM, H1-1, H1-10, H1-5, H2AC11, H2AC12, H2AC16, H2AC25, H2AC6, H2AJ, H2AX, H2AZ1, H2AZ2, H2BC15, H3-3B, H3C2, H3C3, H3C8, H4C3, HACD3, HACD4, HADH, HARS1, HAT1, HAUS1, HAUS4, HAUS6, HAVCR2, HBP1, HBS1L, HCFC1R1, HCLS1, HCST, HDAC2, HDAC7, HDDC2, HDGF, HDGFL3, HDIP1, HEBP2, HELLS, HERPUD2, HEXA, HIF1A, HIGD2A, HIRIP3, HIVEP1, HLA-A, HLA-B, HLA-C, HLA-DPB1, HLA-DQA1, HLA-DQA2, HLA-DQB1, HLA-DRB1, HLA-DRB5, HLA-E, HLA-F, HMGA1, HMGB1, HMGB2, HMGB3, HMGN1, HMGN2, HMMR, HMOX1, HMSD, HNRNPA1, HNRNPA2B1, HNRNPA3, HNRNPAB, HNRNPC, HNRNPD, HNRNPF, HNRNPH1, HNRNPH2, HNRNPH3, HNRNPK, HNRNPL, HNRNPM, HNRNPR, HNRNPU, HOPX, HPGD, HPRT1, HPS1, HRH2, HSBP1, HSD17B11, HSP90AA1, HSP90AB1, HSP90B1, HSPA4, HSPA5, HSPA8, HSPA9, HSPB1, HSPBP1, HSPD1, HSPE1, HSPH1, HTRA2, HUWE1, HYI, HYOU1, IARS1, ICAM2, ICAM3, ICOS, ID2, IDH3A, IDS, IER2, IER3, IER5, IFI6, IFITM1, IFITM3, IFNG, IFRD2, IFT25, IGBP1, IGFLR1, IKBIP, IL10RA, IL12RB1, IL12RB2, IL16, IL17RA, IL2RA, IL2RG, IL32, IL3RA, IL4R, IL7R, IL9R, ILF2, ILF3, IMP4, IMPDH2, ING4, INPP4B, INPP5K, INSIG1, IPO5, IPO7, IQGAP2, IRF1, IRF2, IRF4, IRF9, ISCU, ISG20, ISOC2, ITGAE, ITGAL, ITGB1, ITGB2, ITGB7, ITK, ITM2A, ITM2B, ITPR1, JAK1, JAML, JPT2, JUN, JUNB, KDM1A, KDM7A, KHDRBS1, KHSRP, KIDINS220, KIF11, KIF22, KIF2A, KIF2C, KIF5B, KIFC1, KLF13, KLF2, KLF6, KLHL24, KLRC4, KLRD1, KLRK1, KMT2E, KNTC1, KPNA2, KPNB1, KRR1, KRT1, KRT7, KXD1, LAIR1, LAMTOR4, LAP3, LAPTM4B, LAPTM5, LARP1, LARP4, LARS1, LAS1L, LAT, LAX1, LBR, LCK, LCP1, LCP2, LDHA, LEPROTL1, LETMD1, LFNG, LGALS3, LGALS8, LIF, LIG1, LIMA1, LIMD2, LIME1, LMBRD1, LMNA, LMNB1, LMNB2, LMO4, LNPEP, LONP1, LPAR6, LPXN, LRP10, LRPPRC, LRR1, LRRC59, LRRN3, LSM2, LSM3, LSM4, LSM5, LSM6, LSM7, LSP1, LSR, LTA, LTB, LUC7L2, LY9, LY96, LYPLA1, LYST, MACROH2A1, MAD1L1, MAD2L1, MAD2L2, MAF, MAGOH, MAGOHB, MAL, MALSU1, MAN1A2, MANF, MAP1LC3B, MAP2K2, MAP2K3, MAP3K20, MAP4K1, MAP7D1, MAPK1, MARCHF2, MASTL, MAT2A, MAT2B, MBD2, MBOAT7, MBP, MCL1, MCM10, MCM2, MCM3, MCM4, MCM5, MCM6, MCM7, MCMBP, MCUR1, MDH1, MDH2, MEA1, MED15, MED30, MEI1, MELK, METAP2, METTL23, METTL26, METTL5, MFAP1, MFNG, MFSD1, MGAT4A, MGST2, MGST3, MICAL2, MID1IP1, MIF, MIS18A, MIX23, MKI67, MKRN1, MLF2, MMP24OS, MMP25, MMS22L, MND1, MOB3A, MORF4L2, MOSPD3, MPC1, MPDU1, MPG, MPHOSPH6, MPHOSPH8, MPP1, MPRIP, MRFAP1, MRFAP1L1, MRPL11, MRPL12, MRPL13, MRPL14, MRPL15, MRPL16, MRPL17, MRPL18, MRPL20, MRPL22, MRPL24, MRPL27, MRPL3, MRPL32, MRPL35, MRPL36, MRPL37, MRPL39, MRPL4, MRPL41, MRPL47, MRPL51, MRPL52, MRPL57, MRPS12, MRPS15, MRPS17, MRPS23, MRPS25, MRPS26, MRPS34, MRPS35, MRPS7, MRTO4, MSH2, MSH6, MT-ATP6, MT-ATP8, MT-CO2, MT-CO3, MT-CYB, MT-ND1, MT-ND2, MT-ND4, MT-ND4L, MT-ND5, MT-ND6, MT1E, MT1F, MT1G, MT1H, MT1X, MT2A, MTCH2, MTERF4, MTF2, MTFP1, MTFR2, MTHFD1, MTHFD1L, MTHFD2, MTHFS, MTSS1, MXD4, MXI1, MYADM, MYB, MYBL2, MYCBP, MYH10, MYL12A, MYL12B, MYL6B, MYO1F, MYO1G, MZB1, N4BP2L2, NAA15, NABP2, NACA, NAE1, NANS, NAP1L1, NAPA, NASP, NCAPD2, NCAPD3, NCAPG, NCAPG2, NCAPH, NCAPH2, NCF4, NCK1, NCK2, NCOR2, NCR3, NDC80, NDFIP2, NDUFA12, NDUFA6, NDUFAB1, NDUFAF4, NDUFAF8, NDUFB3, NDUFB4, NDUFB6, NDUFB9, NDUFS5, NDUFS6, NDUFS8, NDUFV1, NDUFV2, NDUFV3, NECAB3, NEIL3, NEK1, NELL2, NET1, NEU1, NFATC2, NFATC3, NFE2L3, NFKB2, NFKBIA, NFKBIZ, NHERF1, NHP2, NIFK, NINJ1, NKG7, NLRC3, NLRC5, NLRP1, NME1, NME2, NME3, NMRK1, NMT2, NOL7, NOLC1, NONO, NOP14, NOP16, NOP53, NOP56, NOP58, NOSIP, NPC2, NPM1, NPM3, NQO1, NQO2, NR3C1, NRP2, NSD2, NSF, NSMCE1, NSUN2, NUB1, NUCB1, NUCB2, NUCKS1, NUCLEOLIN, NUDC, NUDCD1, NUDCD2, NUDT1, NUDT21, NUDT4, NUP107, NUP155, NUP160, NUP205, NUP37, NUP58, NUP62, NUSAP1, NUTF2, NXT1, ODF2L, OGA, OGDH, OIP5, OLA1, OPTN, ORAI1, ORAI3, ORC1, ORC6, ORMDL3, OS9, OSGEP, OST4, OSTF1, OSTM1, OTULINL, OXCT1, P2RX4, P2RX5, P2RY8, PA2G4, PABPC4, PACS1, PAFAH1B3, PAG1, PAICS, PALLD, PAM16, PARK7, PARP15, PARP8, PARVB, PARVG, PASK, PAXX, PBXIP1, PCED1B, PCLAF, PCNA, PCNX1, PCSK7, PDAP1, PDCD4, PDCD5, PDCL3, PDE3B, PDE7B, PDF, PDIA4, PDIA6, PDLIM2, PDXP, PEBP1, PEPD, PEX39, PFDN2, PFDN5, PFDN6, PFKP, PFN1, PGAM1, PGAP6, PGD, PGK1, PGP, PHB1, PHB2, PHC3, PHF11, PHF19, PHF5A, PHF6, PHGDH, PHTF2, PHYKPL, PI16, PIGX, PIK3IP1, PIK3R1, PKM, PKMYT1, PLAAT4, PLCL2, PLD3, PLEK, PLEKHF1, PLEKHO1, PLIN3, PLP2, PLSCR1, PLSCR3, PMAIP1, PNISR, PNN, PNPT1, PNRC1, POLA1, POLA2, POLD1, POLD2, POLD3, POLD4, POLDIP2, POLE2, POLR1D, POLR1F, POLR2A, POLR2D, POLR2E, POLR2H, POLR2K, POLR2L, POLR3GL, POLR3K, POMP, POP7, POU2AF1, PPA1, PPAN, PPAT, PPDPF, PPFIBP1, PPIA, PPIF, PPIH, PPIL1, PPM1G, PPM1M, PPP1CC, PPP1R12A, PPP1R14B, PPP1R15A, PPP1R18, PPP2R5C, PPP3CC, PRC1, PRCP, PRDX1, PRDX2, PRDX3, PRDX4, PRDX5, PRELID1, PREX1, PRF1, PRIM1, PRIM2, PRKACB, PRKCH, PRKCQ, PRKDC, PRKX, PRMT1, PRMT2, PRMT5, PRNP, PRPF19, PRPF4, PRPF40A, PRPF6, PRPS2, PRRC2A, PRRC2B, PRRC2C, PSAP, PSAT1, PSMA1, PSMA2, PSMA3, PSMA4, PSMA5, PSMA6, PSMA7, PSMB1, PSMB2, PSMB3, PSMB5, PSMB6, PSMB9, PSMC1, PSMC3, PSMC5, PSMD1, PSMD11, PSMD12, PSMD13, PSMD14, PSMD2, PSMD3, PSMD7, PSME1, PSME2, PSMG1, PTBP1, PTGDR2, PTGES3, PTMA, PTMS, PTP4A2, PTPN11, PTPN22, PTPN4, PTPN7, PTPRC, PTPRCAP, PTPRN2, PTRH2, PTTG1, PTTG1IP, PUM3, PXN, PYCARD, PYCR1, PYHIN1, R3HDM4, RAB11A, RAB11FIP1, RAB37, RAB38, RAB4B, RABAC1, RABGAP1L, RAC1, RAC2, RAD21, RAD23A, RAD23B, RAD51, RAD51AP1, RAD51C, RALGDS, RAMP1, RAN, RANBP1, RANGAP1, RAP1GDS1, RARA, RARS1, RASA3, RASAL3, RASGRP1, RBBP4, RBBP7, RBBP8, RBCK1, RBL2, RBM17, RBM3, RBM8A, RCBTB2, RCC1, RCC2, RCSD1, RDH10, RDX, REEP5, RENBP, RESF1, RFC1, RFC2, RFC3, RFC4, RFC5, RFWD3, RGL4, RGS10, RGS14, RGS9, RHBDD2, RHOC, RHOF, RHOH, RIF1, RILPL2, RIOK3, RIOX2, RIPOR2, RMI1, RMI2, RNASEH2A, RNF125, RNF149, RNF166, RNF167, RNPEPL1, RNPS1, ROMO1, RORA, RPA3, RPIA, RPL10, RPL14, RPL18, RPL22L1, RPL23, RPL26L1, RPL27, RPL28, RPL30, RPL34, RPL35, RPL36A, RPL36AL, RPL37A, RPL39, RPL4, RPL7, RPLP0, RPP30, RPS17, RPS18, RPS19, RPS2, RPS20, RPS26, RPS27, RPS27A, RPS27L, RPS28, RPS4Y1, RPS5, RPS6, RPS6KA3, RPS6KA5, RRAS, RRM1, RRM2, RRP7A, RRS1, RSL1D1, RSRC1, RSRP1, RTCB, RUVBL2, S100A10, S100A11, S100A4, S100A6, S1PR4, SAE1, SAMD1, SAMD3, SAMHD1, SARAF, SAT1, SAT2, SCAMP2, SCAND1, SCCPDH, SCOC, SCPEP1, SDCBP, SDF2L1, SEC13, SEC61G, SECTM1, SEH1L, SEL1L3, SELENOK, SELENOW, SELL, SELPLG, SEM1, SENP7, SEPHS2, SEPTIN1, SEPTIN11, SEPTIN9, SERBP1, SERINC1, SERINC3, SERINC5, SERP1, SERPINB1, SESN1, SESN3, SET, SF3A3, SF3B2, SF3B3, SF3B4, SFPQ, SFXN2, SGMS1, SH2D2A, SH2D3C, SH3BGRL, SH3BGRL3, SH3KBP1, SHCBP1, SHISA5, SHMT2, SIAH2, SIGIRR, SINHCAF, SIT1, SIVA1, SKAP1, SKAP2, SLAMF1, SLAMF7, SLBP, SLC12A7, SLC1A4, SLC1A5, SLC25A19, SLC25A3, SLC25A5, SLC25A6, SLC27A2, SLC29A1, SLC2A3, SLC35D2, SLC39A1, SLC39A14, SLC39A8, SLC3A2, SLC43A3, SLC44A2, SLC4A7, SLC66A3, SLC7A1, SLC7A5, SLC9A9, SLFN5, SLIRP, SLU7, SLX9, SMAD3, SMAP1, SMAP2, SMARCA2, SMARCA4, SMARCA5, SMARCB1, SMARCC1, SMARCE1, SMC1A, SMC2, SMC3, SMC4, SMC5, SMDT1, SMIM29, SMOX, SMPD1, SMS, SNED1, SNRNP200, SNRNP25, SNRNP40, SNRNP70, SNRPA, SNRPA1, SNRPB, SNRPC, SNRPD1, SNRPD2, SNRPE, SNRPF, SNRPG, SNU13, SNX10, SNX3, SOCS1, SORL1, SOS1, SOX4, SPAG5, SPART, SPATS2L, SPC25, SPDL1, SPEN, SPNS3, SPOCK2, SPSB3, SPTBN1, SPTSSA, SQLE, SQOR, SQSTM1, SRA1, SRGN, SRI, SRM, SRP14, SRP9, SRPK1, SRRM1, SRRT, SRSF1, SRSF10, SRSF2, SRSF3, SRSF4, SRSF5, SRSF7, SRSF9, SSBP1, SSBP2, SSR2, SSR3, SSR4, SSRP1, ST6GALNAC6, STAP1, STIP1, STK10, STK17A, STK17B, STK26, STK32C, STK38, STK39, STK4, STMN1, STOM, STOML2, STRAP, STXBP2, SUB1, SUN2, SUPT16H, SUPT4H1, SURF1, SURF4, SUSD3, SUZ12, SVIP, SYF2, SYNCRIP, SYNE1, SYNE2, SYNGR2, SYNRG, SYTL1, SYTL2, TAB2, TAF10, TAF7, TAGAP, TAGLN2, TALDO1, TAPBP, TAPBPL, TARS1, TBC1D10A, TBC1D10C, TBC1D4, TBCB, TBCC, TC2N, TCERG1, TCF19, TCF7, TCOF1, TCP1, TCP11L2, TENT5C, TERF2IP, TESC, TEX30, TFAM, TFDP1, TFRC, TGFB1, TGFBR3, THEMIS, THEMIS2, THOC1, THOC3, THOC7, THOP1, THUMPD3, TIFA, TIGIT, TIMCC, TIMELESS, TIMM10, TIMM13, TIMM17A, TIMM17B, TIMM23, TIMM50, TIMM8A, TIMM8B, TIMP1, TINF2, TIPARP, TIPE2, TIPIN, TK1, TKT, TLE5, TM9SF2, TMA16, TMBIM1, TMBIM4, TMC6, TMC8, TMEM106C, TMEM120A, TMEM204, TMEM219, TMEM230, TMEM238, TMEM35B, TMEM50A, TMEM59, TMEM60, TMEM70, TMEM97, TMEM9B, TMPO, TMSB10, TMX4, TNFAIP8, TNFRSF11A, TNFRSF14, TNFRSF1B, TNFRSF4, TNFSF12, TNFSF8, TNKS2, TNRC6B, TOB1, TOMM20, TOMM22, TOMM40, TOMM5, TOMM6, TOMM7, TOP1, TOP2A, TOPBP1, TPGS1, TPI1, TPM3, TPM4, TPP1, TPRG1, TPST2, TPT1, TPX2, TRA2B, TRABD, TRADD, TRAF1, TRAF3IP3, TRAF4, TRAM1, TRANK1, TRAP1, TRAPPC1, TRAPPC4, TRAPPC5, TRAPPC6A, TRAT1, TRIB2, TRIM22, TRIM28, TRIM69, TRIP13, TRIR, TRMT10C, TRMT112, TRPV2, TSC22D3, TSHZ2, TSLIG3A, TSPAN14, TSPAN32, TSPAN5, TSPO, TSR1, TSTD1, TTF1, TTF2, TUBA1B, TUBA1C, TUBB, TUBB4B, TUBB6, TUBG1, TUFM, TXLNA, TXN, TXN2, TXNDC17, TXNIP, TXNL4A, TXNRD1, TYMS, TZMP1, U2AF1L4, U2SURP, UBA1, UBA2, UBALD2, UBAP2L, UBC, UBE2A, UBE2B, UBE2C, UBE2E3, UBE2G1, UBE2H, UBE2I, UBE2L3, UBE2L6, UBE2M, UBE2N, UBE2S, UBE2T, UBE2V2, UBL3, UBR2, UBXN1, UBXN11, UCHL5, UCK2, UCP2, UFC1, UFD1, UHRF1, UMPS, UNG, UQCC2, UQCRB, UQCRC1, UQCRC2, UQCRFS1, UQCRH, UQCRHL, UQCRQ, USP1, USP10, USP14, USP3, USP48, UTP11, UTP4, UTRN, VAMP2, VAMP4, VAMP5, VAMP8, VAPA, VASP, VCP, VDAC1, VDAC2, VDAC3, VDR, VIM, VMA22, VPS13C, VPS28, VPS51, VRK1, WARS1, WAS, WASF2, WASHC3, WBP1, WBP11, WBP2, WDHD1, WDR1, WDR36, WDR43, WDR45, WDR46, WDR54, WDR76, WHAMM, WIPF1, WSB1, XBP1, XPC, XPO1, XRCC5, XRCC6, XRN1, XRN2, XTBD1, YBX1, YEATS4, YIF1A, YIF1B, YPEL2, YPEL3, YPEL5, YWHAE, YWHAG, YWHAH, YWHAQ, ZBED11, ZBED2, ZBTB20, ZBTB25, ZBTB32, ZBTB38, ZBTB7A, ZEB1, ZFP36, ZFP36L1, ZFP36L2, ZFPM1, ZMAT2, ZMAT3, ZMYND19, ZNF277, ZNF394, ZNF428, ZNF593, ZNF652, ZNF655, ZNF706, ZNFX1, ZNRD2, ZNRF1, ZNRF2, ZWINT, ZYX
Column: 12967_2026_7701_MOESM4_ESM.xlsx-DEG_batch1-Column1

Genes (1207): ABCF1, ABCG1, ABHD14B, ABHD17A, ABTB1, ACADM, ACADVL, ACOT7, ACP5, ACTB, ACTL6A, ACTN1, ACTR3, ACYP1, ADA2, ADAM8, ADHFE1, ADRM1, AGFG1, AGK, AHNAK, AIF1, AIM2, AK2, AKTIP, ALKBH7, ALOX5AP, ALYREF, ANAPC11, ANKH, ANKRD10, ANKRD12, ANKRD28, ANP32A, ANP32E, ANTXR2, ANXA1, ANXA11, ANXA7, AP3S1, APBB1IP, APOBEC3B, APOBEC3H, AQP3, ARHGAP10, ARHGAP15, ARHGAP25, ARHGAP4, ARHGEF3, ARHGEF6, ARID5A, ARID5B, ARL3, ARL6IP1, ARLN, ARPC5L, ARSA, ASAH1, ASB2, ASF1B, ASPM, ATAD2, ATAD5, ATF7IP2, ATM, ATP2B4, ATP5F1E, ATP5MC1, ATP5MC3, ATP5PB, ATP5PF, ATP6V0E1, ATP6V0E2, ATP6V1G1, ATP8B2, ATP8B4, B2M, BACC1, BACH2, BANF1, BATF, BATF3, BAX, BCAT1, BCL2L11, BCL2L12, BCL3, BDH2, BHLHE40, BIN1, BIN2, BIRC3, BIRC5, BLOC1S1, BLVRB, BMI1, BOLA3, BRCA1, BRCA2, BRI3, BRK1, BST2, BTF3, BTG1, BUB1, BUB3, BZW1, C12orf75, C1GALT1, C1orf162, C20orf204, CACYBP, CALCOCO1, CALHM2, CALM3, CALR, CAMK2D, CAPN2, CAPNS1, CARD16, CARD8, CASP3, CASP4, CASP8, CAVIN3, CBLB, CBX3, CBX5, CCDC107, CCDC28B, CCDC50, CCDC69, CCDC86, CCL1, CCL5, CCM2, CCNA2, CCNB1, CCNB2, CCND2, CCND3, CCNDBP1, CCNI, CCR7, CCR8, CCS, CCT2, CCT4, CCT5, CCT6A, CCT7, CD164, CD2, CD200R1, CD247, CD27, CD300A, CD37, CD38, CD3E, CD3G, CD40LG, CD44, CD47, CD48, CD5, CD52, CD6, CD63, CD7, CD74, CD82, CD8A, CD8B, CD99, CDC20, CDC25B, CDC42EP3, CDC45, CDC6, CDCA2, CDCA5, CDCA7, CDCA8, CDK1, CDK2AP1, CDK2AP2, CDK4, CDK6, CDKN3, CDT1, CENPA, CENPE, CENPF, CENPH, CENPK, CENPN, CENPU, CENPW, CEP15, CEP55, CFLAR, CHCHD2, CHD4, CHD7, CHEK1, CITED2, CKAP2L, CKS1B, CKS2, CLCN3, CLDND1, CLEC2B, CLEC2D, CLSPN, CLSTN1, CLSTN3, CLU, CMTM7, CNIH1, CNOT9, CNPY2, COL6A2, COMMD3, COMMD6, COMTD1, COPS9, COTL1, COX17, COX5B, COX6A1, COX7A2L, COX7C, COX8A, CPOX, CPSF6, CRBN, CRIP1, CSF2, CSNK2B, CST7, CSTB, CTSA, CTSC, CTSD, CTSH, CTSS, CUTA, CXCR3, CYBA, CYC1, CYCS, CYLD, CYP1B1, CYSLTR1, CYSTM1, CYTIP, DAD1, DAPK1, DAZAP1, DBI, DBN1, DBP, DCTPP1, DCXR, DDX17, DDX39A, DEK, DENND2D, DHFR, DHRS3, DHRS7, DHX9, DLD, DLGAP5, DNAJA1, DNAJB11, DNAJC9, DNM2, DNMT1, DNPH1, DOK2, DPM2, DPP7, DSTN, DTL, DTYMK, DUSP1, DUSP10, DUSP2, DUSP23, DUSP4, DUT, E2F1, EEF1B2, EEF1G, EEF2, EEIG1, EGLN3, EGR2, EHBP1L1, EIF3E, EIF3F, EIF3I, EIF3K, EIF4A2, EIF4G1, EIF4G2, EIF5A, ELAPOR1, ELAVL1, ELMO1, ELOB, ELOC, EMB, EML4, EMP3, ENO1, ENTPD1, ENY2, EPB41, EPB41L2, ERAP2, ERGIC3, ERH, ERN1, ERO1A, ERP29, ESYT1, ETFA, ETFB, ETHE1, ETS1, ETS2, EVI2B, EVL, EWSR1, EXOSC8, EZH2, F2R, FABP5, FAH, FAM107B, FAM117A, FAM3C, FANCI, FARSA, FASLG, FAU, FCMR, FDPS, FDX1, FEN1, FGFR1, FIS1, FKBP11, FKBP8, FLNA, FLOT1, FLT3LG, FOXP1, FTH1, FTL, FUBP1, FUS, FUT7, FUT8, FXYD5, FXYD7, FYB1, FYN, G0S2, GABARAP, GABARAPL1, GADD45G, GALT, GAPDH, GATA3, GBP1, GBP2, GBP4, GBP5, GCH1, GDPD5, GFI1, GIMAP1, GIMAP4, GIMAP5, GIMAP7, GINS2, GLA, GLCCI1, GLG1, GLIPR1, GLIPR2, GLMP, GMNN, GMPR2, GNA15, GNB1, GNG4, GNG5, GNG8, GNLY, GNPDA1, GOLGA7, GOLIM4, GPR137, GPR155, GPR174, GPR183, GPSM3, GPX4, GRAMD1B, GRB2, GRK2, GRK3, GRK6, GRSF1, GSTK1, GSTM1, GSTP1, GTF2I, GTF3A, GTSE1, GZMA, GZMB, GZMM, H1-0, H1-2, H1-5, H2AC11, H2AC12, H2AC16, H2AC6, H2AX, H2AZ1, H2AZ2, H2BC11, H3-3B, H3C2, H3C3, H3C8, H4C3, HACD4, HAVCR2, HCFC1R1, HCST, HDAC7, HDGF, HDGFL3, HELLS, HERPUD1, HEXA, HIC1, HIF1A, HIGD2A, HIPK2, HLA-A, HLA-B, HLA-DQA2, HLA-DQB1, HLA-DRB5, HLA-E, HMGB1, HMGB2, HMGB3, HMGN1, HMGN2, HMGN3, HMMR, HMSD, HNRNPA0, HNRNPA1, HNRNPA2B1, HNRNPA3, HNRNPAB, HNRNPC, HNRNPD, HNRNPH1, HNRNPK, HNRNPL, HNRNPM, HNRNPR, HNRNPU, HPGD, HSD17B10, HSD17B11, HSH2D, HSP90AA1, HSP90AB1, HSP90B1, HSPA1A, HSPA4, HSPA5, HSPA8, HSPB1, HSPD1, HTATIP2, HTRA2, HYOU1, IARS1, ICAM3, ICOS, IDS, IER3, IER5, IFI6, IFITM1, IFITM2, IFITM3, IFNG, IGBP1, IGFBP4, IKBKE, IL10RA, IL12RB1, IL12RB2, IL16, IL23R, IL2RA, IL7R, IL9R, ILF2, IMPDH2, INPP4B, IRF2BP2, IRF4, ISG20, ISOC2, ITGAE, ITGB1, ITGB7, ITM2A, ITM2B, ITPR1, JAML, JARID2, JUN, JUND, KDM5B, KDM7A, KDSR, KHDRBS1, KIF14, KIF22, KIF2C, KIF4A, KIF5B, KIFC1, KLF6, KLRC2, KLRC4, KLRD1, KLRK1, KNL1, KPNA2, KPNB1, KRAS, KRT1, LAG3, LAGE3, LAMTOR4, LAPTM5, LAT, LAYN, LBH, LBR, LCK, LCP1, LDHA, LDHB, LDOC1, LEF1, LEPROTL1, LGALS1, LGALS3, LGALS8, LGALS9, LIMA1, LIMD2, LIME1, LIMS1, LMCD1, LMNA, LMNB1, LMO4, LPAR6, LRRFIP1, LRRN3, LSM3, LSM4, LSM5, LSR, LST1, LTB, LY9, LY96, LYAR, LYSMD2, LYST, MACROH2A1, MAD1L1, MAD2L1, MAF, MAGOHB, MANF, MAP3K8, MAP4K1, MARCHF2, MBNL1, MCM2, MCM3, MCM4, MCM5, MCM6, MCM7, MCTP2, MED15, METTL26, MFHAS1, MFNG, MFSD1, MGST3, MICOS10, MIF, MKI67, MKRN1, MMP24OS, MMP25, MOSPD3, MPC1, MPDU1, MPP1, MRFAP1L1, MRPL12, MRPL18, MRPL36, MRPL51, MT-ATP6, MT-ATP8, MT-CO1, MT-CO2, MT-CO3, MT-CYB, MT-ND1, MT-ND2, MT-ND4, MT-ND4L, MT-ND5, MT-ND6, MT1E, MT1F, MT2A, MTF2, MTHFD2, MTSS1, MXD4, MYB, MYBL2, MYCBP, MYDGF, MYL12B, MYL6B, MYO1F, MZB1, MZT2A, N4BP2L2, NAAA, NACA, NAP1L1, NASP, NCAPD2, NCAPD3, NCAPG, NCOR2, NDC80, NDFIP2, NDUFA12, NDUFAB1, NDUFAF8, NDUFB3, NDUFS5, NDUFS6, NDUFS8, NDUFV2, NEK1, NELL2, NEU1, NFE2L2, NFE2L3, NFIL3, NFKB2, NFKBIA, NHP2, NINJ1, NKG7, NME1, NME2, NME3, NMRK1, NMT2, NOLC1, NOP53, NOSIP, NPC2, NRIP1, NSF, NSMCE1, NT5C, NUCB1, NUCB2, NUCKS1, NUCLEOLIN, NUDC, NUDT1, NUF2, NUSAP1, NUTF2, NXT1, OASL, OAZ1, ODC1, OGDH, OPTN, ORAI2, ORC6, OST4, OSTF1, OXNAD1, P2RX4, P2RX5, PA2G4, PACS1, PAG1, PARK7, PARP8, PASK, PBXIP1, PCLAF, PCNA, PCNX1, PCSK7, PDAP1, PDCD4, PDE4D, PDE7B, PDIA4, PDLIM2, PELI1, PEPD, PEX39, PFDN5, PFDN6, PFN1, PGAP6, PGD, PGK1, PGLS, PHACTR2, PHB1, PHF11, PHGDH, PHLDA1, PHPT1, PHTF2, PI16, PIGX, PIK3CD, PIK3IP1, PIM3, PKM, PKMYT1, PLAAT4, PLD3, PLEC, PLEK, PLEKHF1, PLIN3, PLK1, PLP2, PLPP5, PLSCR1, PMAIP1, PNRC1, POLD2, POLD4, POLR1D, POLR1F, POLR2E, POLR2J3, POLR2K, POU2AF1, PPA1, PPFIBP1, PPIF, PPIH, PPP1R2, PRDM1, PRDX1, PRDX2, PRDX3, PREX1, PRKACB, PRKAR1B, PRKX, PRMT1, PRNP, PRPF6, PRRC2A, PRRC2B, PRRC2C, PSAP, PSAT1, PSMA1, PSMA2, PSMA3, PSMA4, PSMA5, PSMA6, PSMA7, PSMB1, PSMB2, PSMB3, PSMB5, PSMB6, PSMC1, PSMC3, PSMD1, PSMD11, PSMD14, PSMD2, PSMD3, PSMD7, PSME2, PTBP1, PTEN, PTGDR2, PTGER4, PTGIR, PTMA, PTMS, PTP4A2, PTPN7, PTPRC, PTPRCAP, PTPRN2, PTTG1, PTTG1IP, PYHIN1, RAB38, RAB9A, RABAC1, RAC1, RACK1, RAD21, RAD23A, RAN, RANBP1, RAP1A, RARA, RASAL3, RBL2, RBM17, RBM8A, RCBTB2, RCC2, RDX, RELB, RENBP, RESF1, RFC4, RFTN1, RFX5, RGS3, RGS9, RHOC, RHOF, RILPL2, RIN3, RIPOR2, RMI2, RNASEK, RNF166, RNF213, RNF5, RNPEPL1, RNPS1, RPA3, RPL10, RPL10A, RPL11, RPL13, RPL13A, RPL14, RPL17, RPL18, RPL19, RPL21, RPL24, RPL26, RPL28, RPL29, RPL3, RPL30, RPL31, RPL34, RPL35A, RPL36, RPL36AL, RPL37, RPL39, RPL4, RPL41, RPL5, RPL6, RPL7A, RPS14, RPS15, RPS15A, RPS19, RPS25, RPS26, RPS27, RPS27A, RPS27L, RPS28, RPS29, RPS3, RPS3A, RPS4X, RPS4Y1, RPS6, RPS6KA5, RPS7, RPS8, RRAS, RRM1, RRM2, RSRP1, RTKN2, RUVBL2, S100A10, S100A11, S100A4, S100A6, S1PR4, SAE1, SAMD10, SAMD3, SAMHD1, SARAF, SAT1, SCAND1, SCCPDH, SCPEP1, SDC4, SDF2L1, SEC11C, SEC13, SEC14L1, SECTM1, SEL1L3, SELENOW, SELL, SELPLG, SENP7, SEPHS2, SEPTIN11, SEPTIN9, SERBP1, SERP1, SERTAD2, SESN3, SET, SF3B2, SF3B4, SFPQ, SGO1, SGO2, SH2D2A, SH3BGRL, SH3BGRL3, SH3KBP1, SHCBP1, SHF, SHISA5, SHMT2, SIAH2, SIGIRR, SINHCAF, SIRPG, SIT1, SKAP1, SKAP2, SLA, SLC1A5, SLC25A46, SLC25A6, SLC27A2, SLC2A3, SLC2A4RG, SLC35D2, SLC38A2, SLC3A2, SLC4A7, SLC66A3, SLC7A5, SLC9A9, SLFN5, SMAD2, SMAD3, SMAP2, SMARCA2, SMARCB1, SMC1A, SMC2, SMC4, SMDT1, SMIM29, SMIM3, SMOX, SMS, SNCA, SNRNP25, SNRNP70, SNRPA, SNRPA1, SNRPB, SNRPC, SNRPD1, SNRPE, SNRPG, SNX10, SNX3, SORL1, SOX4, SP140, SPEN, SPN, SPTBN1, SQLE, SQOR, SRM, SRP9, SRPK1, SRSF10, SRSF2, SRSF3, SRSF5, SRSF7, SSBP2, SSBP3, SSR2, SSR3, SSRP1, ST6GALNAC6, STAP1, STAT1, STAT5A, STING1, STIP1, STK10, STK26, STK32C, STK38, STK4, STMN1, STOM, STX11, SUPT16H, SUSD3, SYF2, SYNCRIP, SYNE1, SYNE2, SYNRG, SYTL1, TALDO1, TANK, TASL, TBC1D10C, TBCA, TBCB, TBL1XR1, TC2N, TCERG1, TCP11L2, TENT5C, TESPA1, TEX30, TFRC, TGFB1, TGFBR3, THEMIS, TIFA, TIGIT, TIMD4, TIMP1, TIPE2, TK1, TMBIM6, TMEM106C, TMEM120A, TMEM123, TMEM219, TMEM238, TMEM35B, TMIGD2, TMPO, TMSB10, TMSB4X, TNFAIP3, TNFAIP8, TNFRSF11A, TNFRSF14, TNFRSF18, TNFRSF1B, TNFRSF25, TNFRSF4, TNFSF10, TNFSF12, TOB1, TOMM20, TOMM6, TOP1, TOP2A, TOP2B, TPGS1, TPI1, TPM3, TPP1, TPRG1, TPX2, TRA2B, TRABD2A, TRAF1, TRAF3IP3, TRAF4, TRAF5, TRANK1, TRAPPC1, TRAPPC2L, TRAPPC6A, TRIB1, TRIM22, TRIM28, TRIM8, TRIR, TRPV2, TSPAN5, TSPO, TSTD1, TTC7A, TTF2, TUBA1B, TUBB, TUBB4B, TXN, TXNDC17, TXNIP, TYMP, TYMS, TZMP1, U2AF1L4, UBB, UBE2C, UBE2G1, UBE2I, UBE2J1, UBE2L3, UBE2S, UBE2T, UBXN1, UBXN11, UCP2, UHRF1, UNC119, UQCC2, UQCRB, UQCRQ, VAMP2, VAMP8, VCP, VDAC1, VDR, VOPP1, VPS13C, VPS28, WARS1, XAF1, XCL1, XPC, XRCC5, XRCC6, YBX1, YPEL3, ZBTB38, ZC3H7A, ZEB1, ZFP36, ZFP36L2, ZMIZ1, ZNF706, ZNRF1, ZWINT, ZYX
Column: 12967_2026_7701_MOESM4_ESM.xlsx-DEG_batch2-Column1

Paper: PMC12892714 (part 1 of 2)
